Paper: PMC11404899
Gene lists read by software from the paper's tables and supplementary files (Rummagene). Names were converted to human gene symbols, whatever the organism studied; row order is not kept.

Column: medi-103-e39679.nxml-Table_2-Gene_name
Genes (10): TP53, IL1B, TNF, CASP3, BCL2, AKT1, HIF1A, MMP9, EGFR, IL6
